Paper: PMC13773655
Source: Rummagene, which extracts columns of genes from supplementary tables. Genes are given as human symbols even where the study used another organism, and not in the table's order.

Column: v1.xml-Table_1-Gene_symbol; gr-19-05-273-s001.docx-0-Gene_name; gr-19-05-273-s004.docx-0-Gene_1
Genes (8): ACO2, BDNF, CXCL8, ECHS1, ERBB2, GPX3, MDH2, TUFM

Column: gr-19-05-273-s004.docx-0-Gene
Genes (6): ACO2, BDNF, CXCL8, ERBB2, GPX3, MDH2
